Source: Rummagene, which extracts columns of genes from supplementary tables. Genes are given as human symbols even where the study used another organism, and not in the table's order.

Genes (241): ABI2, ACTG1, ADNP2, ALDOB, ANKRD29, AP1G1, APLN, ARAP2, ARF4, ARIH1, ARL5B, ARL6IP1, ARMCX3, ATF3, ATF4, ATP1A1, ATP6V1D, AZIN1, B3GNT5, B4GALT1, BABAM2, BCAS2, BCL2A1, BFAR, BHLHE40, BIRC3, BRD8, C17orf107, C3AR1, C5AR1, CACNA1H, CASS4, CASTOR1, CCDC169, CCDC28A, CCDC66, CCRL2, CD55, CD69, CD83, CDADC1, CDC42EP2, CDC42EP3, CDKN1A, CEBPZOS, CHD1, CHKA, CHMP2B, CHRNA3, COL5A1, COXFA4L3, CTU2, CUEDC2, CUL9, DCLK1, DCT, DDIT3, DOCK6, DTWD2, DUOX1, DYNLT1, DZIP3, E2F1, EFNA5, EFNB1, EFNB2, EFS, EHD3, EIF2B4, EIF3J, EIF4E3, EIF5A2, ERLEC1, ERVV-2, ESPN, FAM161A, FBL, FBXL2, FBXO39, FNBP1, FNBP1L, FNDC1, FOXN4, FOXR2, GABBR1, GJA4, GLYATL3, GNAT3, GNB5, GPM6A, GPR22, GPR82, GSTK1, GSTM4, H1-7, HAS2, HAS3, HAUS5, HAUS6, HDAC7, HES2, HOXD10, HPS4, HSPA14, ICAM4, IL11, IL11RA, IL12B, IL12RB1, IL15RA, IL27RA, IMPACT, IQCF2, IQCF3, IREB2, IRF8, ISL1, ITIH5, IVL, IZUMO1, IZUMO2, JARID2, KDSR, KLF3, KLF8, LANCL3, LGI2, LGR4, LMO3, LYG1, LZTR1, LZTS1, MANF, MAP1S, MAP3K6, MAP6, MAP9, MCEMP1, MED18, METTL21A, MOBP, MTFP1, MUSK, MYOM3, NDUFC1, NEURL3, NEUROD1, NGB, NINL, NKX2-5, NPPA, NPY1R, NPY2R, NPY4R, NRG4, NT5M, OR9H1, ORC5, OTUD3, PDE2A, PEX11A, PHKG1, PLA2G1B, PLAAT3, PLCB3, PLEKHF1, PLOD3, PNLIP, PPIG, PRSS58, PTPRE, PTPRK, QTRT2, R3HDM1, R3HDM2, RAB3GAP1, RASSF8, RD3L, RHOJ, RIF1, RIMBP3C, RNF25, RPL37, SALL1, SCUBE2, SEC23A, SELP, SERINC5, SERPINB8, SIGLEC6, SIRPB1, SKOR1, SLC16A10, SLC16A5, SLC25A18, SLC29A2, SLC37A4, SMIM2, SPAG11B, SPRY1, SPRYD4, SQSTM1, STK4, STX7, SURF2, SVOP, TAAR8, TAF11, TAT, TBC1D22A, TFE3, TFEC, THOC6, TIPE3, TLNRD1, TM4SF4, TMEM14C, TMEM167B, TMEM33, TOP2B, TPBGL, TPSAB1, TRIM13, TRPC6, TTC9, TUBGCP6, TULP4, USP20, VAV3, VNN1, WDR11, WNT16, WT1, ZAP70, ZBTB40, ZMYM4, ZNF18, ZNF224, ZNF227, ZNF296, ZZEF1
Column: 12864_2017_4097_MOESM4_ESM.xlsx-STable_2C-Gene_description
Caption: for the infection (Fig. 1a and b, Additional file 3: Figure S2A, Additional file **4**)  Differential gene expression analysis of neutrophils. Comprehensive gene expression analysis table of neutrophils infected with yeast (A) and hyphae (B). Each condition was tested against the uninfected PMN control. Union of all 318 protein-coding DEGs in neutrophils (C). (XLSX 19148 kb)

Genes (314): ABI2, ACTG1, ADNP2, ALDOB, ANKRD29, AP1G1, APLN, ARAP2, ARF4, ARIH1, ARL5B, ARL6IP1, ARMCX3, ATF3, ATF4, ATP1A1, ATP6V1D, AZIN1, B3GNT5, B4GALT1, BABAM2, BCAS2, BCL2A1, BFAR, BHLHE40, BIRC3, BRD8, C17orf107, C3AR1, C5AR1, CACNA1H, CASS4, CCDC169, CCDC28A, CCDC66, CCL3, CCL3L1, CCL4, CCRL2, CD55, CD69, CD83, CDADC1, CDC42EP2, CDC42EP3, CDKN1A, CHD1, CHKA, CHMP2B, CHRNE, CHSY1, COMMD5, COXFA4L3, CREM, CWF19L1, CXCL1, CXCL2, CXCL8, DCUN1D3, DDIT3, DDX18, DDX21, DNTTIP2, DOT1L, DPF2, DUSP2, DUSP5, DYNLT3, EAF1, EBPL, ECD, EDN1, EGR1, EGR2, EGR3, EHD1, EHD4, EIF2AK3, EIF3J, EIF4A3, ELF1, ELL2, ESCO1, ETF1, ETS2, FAM177A1, FBXL4, FBXO34, FCAR, FOS, FOSB, FOSL1, FOSL2, FRAT1, FRMD4B, FUNDC2, GADD45B, GBP1, GCH1, GLA, GNA13, GNAI3, GNL2, GNPDA1, GPR132, GPR65, GPX1, GTF2B, GTF2H1, H3-3B, H3-5, HBD, HBEGF, HBP1, HCAR2, HCAR3, HECA, HHIP, HMGA1, HMGCS1, HNRNPF, HPS5, HS3ST3B1, HSPA6, HSPA9, ICAM1, IER3, IL10RA, IL1A, IL1B, IL1R1, IL1R2, IL1RN, INIP, INSIG1, IRAK2, IRF2BP2, IRF2BPL, ISCA1, ISG20L2, ITGA5, IVNS1ABP, JMJD6, JMY, JOSD1, JUNB, KATNBL1, KLHL15, KLHL24, LAMB3, LATS2, LIF, LIG4, LIPN, LMAN2L, LONRF1, LPCAT1, LRRC58, LYSMD3, MAFB, MAFF, MAFG, MAP3K13, MAP3K8, MAP3K9, MAPK6, MAPKAPK2, MAPRE1, MAT2A, MCEMP1, MED9, METTL21A, MFAP3L, MORF4L2, MTMR9, MYBPC2, MYH11, NAA15, NECAP1, NFE2, NFE2L2, NFKBID, NIM1K, NKAPL, NLRP3, NR1D1, NR1D2, NR4A1, NR4A2, NR4A3, NSMAF, NUAK2, OLR1, OSBP, OSM, OXSR1, PDHA1, PFKFB3, PHACTR1, PI3, PI4K2A, PIP4P1, PLAU, PLAUR, PLEK, PLIN2, PMAIP1, PNP, PNPLA8, POLR1F, POMP, PPIF, PPP1CB, PPP1R10, PRNP, PROK2, PRTG, PSD4, PTX3, PURB, RAB1A, RAB20, RAB21, RAB3D, RAB8B, RALGDS, RANBP2, RBKS, REL, RILPL2, RIPK2, RLF, RNMT, RPA3, RPL3L, RPRD1A, RPS14, RRAGC, RUBCNL, SAMSN1, SDE2, SEC24A, SELENOK, SEMA4B, SENP2, SERP1, SERPINB9, SETD1B, SFMBT2, SIN3A, SIRT1, SKIL, SLC12A4, SLC19A2, SLC20A1, SLC25A36, SLC30A6, SLC3A2, SLC7A5, SMPDL3B, SPATA13, SPTY2D1, SQSTM1, SRGN, SRSF3, STRAP, STX18, SUCO, SYAP1, SYNCRIP, TAF13, TAGAP, TBC1D23, TBC1D7, TFRC, TGIF1, TGIF2, TICAM1, TMCC3, TMEM170B, TMEM185B, TNFAIP6, TNFSF14, TOMM34, TOP1, TP53INP2, TPM4, TRAF1, TREM1, TRIB3, TRIM39, TSC22D2, TTPAL, TUBA1C, TXNDC11, UAP1, UBA52, USP36, USP42, VDR, VEGFA, VPS18, VPS26A, VPS37B, WDR47, WTAP, XBP1, ZBTB21, ZBTB35, ZC3H12A, ZNF217, ZNF263, ZNF267, ZNF331
Column: 12864_2017_4097_MOESM4_ESM.xlsx-STable_2C-Unnamed_3

Paper: PMC5585943
